Paper: PMC7743079 (part 1 of 3)
Source: Rummagene, which extracts columns of genes from supplementary tables. Genes are given as human symbols even where the study used another organism, and not in the table's order.

Column: 05afa1ab6aff5e61920d34b6.xlsx-upregulated_genes-1782_genes_are_up-regulated_by_IL7_adjusted_p-value_0_05_log2FoldChange_1_and_normalized_number_5; 22f85b2a06ed7c47f05c6b96.xlsx-upregulated_genes-1782_genes_are_up-regulated_by_IL7_adjusted_p-value_0_05_log2FoldChange_1_and_normalized_number_5; 21276a3be1fbec1285f45a15.xlsx-upregulated_genes-1782_genes_are_up-regulated_by_IL7_adjusted_p-value_0_05_log2FoldChange_1_and_normalized_number_5; 2f51632f0c8e7cbb202fc960.xlsx-upregulated_genes-1782_genes_are_up-regulated_by_IL7_adjusted_p-value_0_05_log2FoldChange_1_and_normalized_number_5
Caption: Supplementary Table 6. List of all genes with normalized read counts in each replicate at Control and IL6 treated SAEC, log2 (fold change), p-value and adjusted p-value as well as upregulated gene list and GSEA analysis
Genes (1580): AANAT, ABCA2, ABCA7, ABCB8, ABCB9, ABCD1, ABHD11, ABHD16B, ABHD17A, ABHD8, ACACB, ACADS, ACBD4, ACD, ACOXL, ACP4, ACSS1, ADAM8, ADAMTS7, ADAMTSL1, ADCK5, ADD2, ADGRB2, ADGRE5, ADGRF3, ADGRF5, ADIRF, ADISSP, ADM5, ADRM1, AEBP1, AGPAT2, AGRN, AGTRAP, AIFM2, AIFM3, AIMP2, AKNA, AKT1, AKT2, ALDH16A1, ALDH1B1, ALDH4A1, ALDOA, ALKBH2, ALKBH4, ALYREF, AMDHD2, AMH, AMIGO3, AMPD2, ANAPC11, ANAPC2, ANGPTL4, ANGPTL8, ANK1, ANKLE1, ANKRD13B, ANKRD13D, ANKRD18A, ANKRD30BL, ANKRD34A, ANKRD39, ANKS3, ANLN, ANO7, ANPEP, ANTKMT, ANXA6, AP1M1, AP5Z1, APBA3, APBB1, APC2, APLN, APOBEC3G, APOBEC4, APOC1, APRT, ARFGAP1, ARFRP1, ARHGAP11A, ARHGAP11B, ARHGAP33, ARHGAP45, ARHGAP8, ARHGDIA, ARHGEF1, ARHGEF16, ARHGEF19, ARHGEF25, ARL2, ARL6IP4, ARL9, ARMC5, ARMC6, ARPC1B, ARRB2, ARRDC1, ARSL, ARTN, ARVCF, ASF1B, ASIC3, ASL, ASPHD1, ASPM, ASPSCR1, ATAD3A, ATAD3B, ATG16L2, ATG2A, ATG4D, ATN1, ATP2A1, ATP5F1D, ATP5ME, ATP6V0E2, ATXN7L2, AUNIP, AURKA, AURKAIP1, AURKB, AZIN2, B3GAT3, B3GNT7, B4GALNT1, B4GALT2, B4GALT7, B9D1, B9D2, BAD, BAIAP3, BBC3, BBLN, BCAR1, BCAT2, BCL2L12, BCL3, BCL9L, BCORL1, BICRA, BIN1, BIRC5, BLID, BMP4, BOP1, BORCS8, BRAT1, BRF1, BRI3BP, BRICD5, BRMS1, BRSK1, BSG, BTBD2, BUB1, BUB1B, C11orf68, C12orf57, C19orf25, C19orf47, C19orf53, C1orf159, C21orf58, C3, C3orf18, C8orf88, CACFD1, CACNB1, CACTIN, CALHM1, CALHM2, CALML3, CALR, CAMK2N2, CAMTA2, CAPN10, CAPN15, CARD10, CARD19, CARD9, CARMIL2, CASKIN2, CATSPERQ, CBARP, CBLC, CBS, CBX2, CBX6, CBX8, CCBE1, CCDC102A, CCDC106, CCDC124, CCDC134, CCDC136, CCDC148, CCDC150, CCDC152, CCDC157, CCDC200, CCDC24, CCDC57, CCDC61, CCDC74A, CCDC78, CCDC85B, CCDC86, CCDC88B, CCHCR1, CCL2, CCM2, CCNA2, CCNB1, CCNB2, CCNF, CCNO, CD151, CD320, CD40, CD83, CDC20, CDC25A, CDC25B, CDC25C, CDC34, CDC42EP1, CDC42EP2, CDC42EP5, CDC45, CDCA2, CDCA3, CDCA5, CDCA7L, CDCA8, CDH5, CDHR2, CDHR5, CDK1, CDK20, CDK2AP2, CDK5, CDKN2C, CDKN3, CDT1, CEMP1, CENPA, CENPB, CENPE, CENPF, CENPM, CENPO, CENPW, CEP131, CEP170B, CEP55, CEP72, CFAP157, CFAP46, CFI, CHAF1A, CHCHD10, CHCHD5, CHDH, CHERP, CHGA, CHLSN, CHN1, CHPF, CHPT1, CHRNA1, CHRNB1, CHRNB2, CHST10, CHTF18, CIAO3, CIC, CIMIP2A, CISD3, CIT, CKAP2L, CKLF, CKS1B, CLASRP, CLCN2, CLCN7, CLDN11, CLDN2, CLIC6, CLIP3, CLMB, CLN6, CLPP, CLUH, CMBL, CNIH2, CNIH3, CNKSR2, CNNM1, CNRIP1, CNTNAP1, COL11A2, COL16A1, COL18A1, COL7A1, COL8A1, COL9A2, COMMD4, COMTD1, COPE, COQ4, COQ8A, COQ8B, CORO1A, CORO1B, CORO2B, COTL1, COX14, COX8A, COXFA4L2, CPSF1, CRACR2A, CRELD2, CRIP2, CROCC, CRTC1, CRYBB3, CSF1, CSF2, CSF3, CSK, CSKMT, CSNK1G2, CTRL, CTSW, CTU2, CUEDC2, CX3CL1, CXCL1, CXCL5, CXCL8, CYB5R5, CYBA, CYC1, CYGB, CYP26B1, CYP27B1, CYP2D7, CYP2S1, D2HGDH, DAGLA, DAP, DBF4B, DCAF15, DCTPP1, DCXR, DDIT4L, DDX25, DDX39A, DDX49, DDX51, DEAF1, DENND2A, DENND4B, DEPDC1, DEPDC1B, DERL3, DGCR6L, DGKD, DGKG, DGKZ, DHFR, DHODH, DHRS13, DHX37, DIPK1B, DISP2, DISP3, DKK2, DLEC1, DLGAP5, DLK2, DLL1, DMPK, DMRT2, DMTN, DNALI1, DND1, DNLZ, DNM1, DNMT3B, DNPEP, DOC2A, DOHH, DOK1, DOK3, DOK7, DPF1, DPH2, DPM2, DPM3, DPP7, DPP9, DPYSL4, DRAP1, DTX2, DTX3, DTYMK, DUS1L, DUS3L, DUSP2, DUSP9, DVL1, DXO, DYNC2I2, E2F1, E2F2, E2F4, E2F8, E4F1, ECE2, ECHDC3, ECI1, ECSIT, EDF1, EEF1D, EEF2KMT, EFEMP2, EFHD2, EGFL7, EHMT1, EHMT2, EID3, EIF4EBP1, EIF5A, ELOB, ELOF1, EME1, EME2, EMILIN2, EMILIN3, EMP3, ENG, ENGASE, ENKD1, ENO3, EPCAM, EPOP, ERCC2, ERF, ERLN, ESAM, ESCO2, ESPL1, ESPN, ETV4, EXOSC4, EXOSC5, F12, F2, FAAH, FAAP100, FADS3, FAM167A, FAM174C, FAM229B, FAM3A, FAM89B, FANCA, FANCG, FARSA, FASN, FASTK, FASTKD4, FBRSL1, FBXL14, FBXL15, FBXL6, FBXO41, FBXO6, FBXW5, FBXW9, FCHO1, FDX2, FDXR, FER1L5, FERMT3, FES, FEZ1, FGFR4, FHL1, FIS1, FKBP10, FKBP8, FLNA, FLNC, FLOT2, FLRT1, FLT3LG, FLYWCH1, FLYWCH2, FMOD, FN3K, FNDC10, FNDC8, FOXD2, FOXL2NB, FOXM1, FOXP4, FPGS, FREM2, FRMPD2, FRS3, FSCN1, FSD1, FUOM, FXYD5, FZR1, G0S2, G6PC3, G6PD, GADD45GIP1, GAL, GAMT, GAS2L1, GAS2L3, GAS6, GBGT1, GCAT, GCDH, GCHFR, GDPD5, GDPGP1, GFER, GGT1, GHRL, GINS2, GIT1, GLB1L2, GLB1L3, GLI1, GLI4, GLIS2, GLYCTK, GMPPB, GNAT1, GNB1L, GNB2, GNB3, GP1BA, GP6, GPAA1, GPAT2, GPBAR1, GPC1, GPER1, GPR137, GPR141, GPR146, GPR173, GPR176, GPR63, GPRC5B, GPS1, GPSM1, GPSM3, GPX1, GPX4, GRIN2C, GRIN2D, GRK2, GRK6, GSDMD, GSTM1, GSTM4, GSTP1, GTSE1, GUK1, H1-1, H1-10, H1-2, H1-3, H1-4, H1-5, H2AC11, H2AC12, H2AC13, H2AC14, H2AC15, H2AC16, H2AC17, H2AC20, H2AC21, H2AC25, H2AC4, H2AC6, H2AC8, H2AX, H2AZ1, H2BC11, H2BC12, H2BC13, H2BC14, H2BC15, H2BC17, H2BC18, H2BC21, H2BC26, H2BC3, H2BC5, H2BC9, H3C1, H3C10, H3C11, H3C12, H3C13, H3C2, H3C3, H3C4, H3C6, H3C7, H3C8, H4C1, H4C11, H4C12, H4C13, H4C16, H4C2, H4C3, H4C4, H4C5, H4C6, H4C8, H4C9, HAGHL, HAPLN3, HAS2, HASPIN, HAUS7, HCAR1, HCFC1, HDAC10, HDAC7, HDHD5, HFE, HHEX, HHIP, HIC1, HIVEP3, HJURP, HLA-DPA1, HLA-DPB1, HMBS, HMG20B, HMGA1, HMGB2, HMMR, HNF1A, HOGA1, HPCAL1, HPDL, HRAS, HROB, HSF1, HSF4, HSPA12B, HSPBP1, HSPG2, HYOU1, ICAM1, ICAM2, ICAM3, ICAM4, ICAM5, IFFO1, IFI27, IFI35, IFITM1, IFITM2, IFITM3, IFRD2, IGFBP4, IGFBP6, IGFLR1, IGSF10, IKBKE, IKBKG, IL12A, IL15RA, IL23A, IL27RA, IL32, IMP4, IMPDH1, INAFM1, INCENP, INF2, INKA1, INPP5J, INSYN2B, INTS1, INTS11, IPO4, IQGAP3, IRAK1, IRF1, IRF2BP1, IRF7, IRX1, ISM1, ISOC2, ISYNA1, ITGA2B, ITGB2, ITGB4, ITGBL1, ITM2C, ITPK1, ITPRIPL1, JADE2, JAG2, JAK3, JAM3, JDP2, JMJD8, JOSD2, JPH3, KATNB1, KCNC1, KCND1, KCNH3, KCNIP3, KCNK5, KCNN4, KCNQ1, KCNS1, KCTD13, KCTD17, KDR, KHK, KIAA1614, KIF14, KIF15, KIF18A, KIF18B, KIF20A, KIF21B, KIF22, KIF2C, KIF4A, KIF5A, KIF7, KIFC1, KIFC3, KLC2, KLF15, KLF16, KLHDC4, KLHL17, KMT2B, KMT5C, KNL1, KRABD1, KRABD3, KREMEN2, KRT15, KRT18, KRT19, KRT7, LAGE3, LAMA5, LAMTOR2, LAMTOR4, LAPTM5, LARGE2, LAT, LBHD1, LCAT, LCK, LCP1, LEF1, LENG8, LGALS1, LHB, LHFPL4, LIF, LIG1, LIMD2, LIME1, LIN7B, LIPE, LLGL1, LMAN2, LMF2, LMNB2, LMTK1, LMTK3, LNP1, LONP1, LOXL2, LRCH4, LRFN4, LRG1, LRP3, LRP5, LRRC20, LRRC45, LRRC56, LRRC61, LRRC71, LRWD1, LSM10, LSM2, LSM4, LSMEM2, LTBP3, LTBP4, LY6E, LZTS2, MAD1L1, MAD2L1, MAD2L2, MAMDC4, MAN2C1, MAP2K2, MAP2K3, MAP3K11, MAP3K14, MAP4K2, MAPK12, MAPK15, MAPK8IP1, MAPK8IP3, MAZ, MBD3, MBD6, MCCD1, MCM2, MCM5, MCM7, MCRIP1, MCRIP2, MCRS1, MED16, MED25, MELTF, METRN, METTL1, METTL26, MFNG, MFSD2B, MGAT5B, MGRN1, MIB2, MICALL2, MICB, MICOS13, MIER2, MIGA2, MIIP, MKI67, MLST8, MMP17, MMP25, MMP9, MND1, MOB2, MON1A, MPG, MPND, MPST, MPV17L2, MROH1, MROH6, MRPL11, MRPL12, MRPL17, MRPL23, MRPL38, MRPL4, MRPL41, MRPL55, MRPS12, MRPS2, MRPS26, MRPS34, MSRB1, MT1E, MT2A, MTARC1, MTCL2, MTFP1, MTFR2, MTG2, MTLN, MUC4, MUC6, MUTYH, MVB12A, MVD, MYBBP1A, MYBL2, MYH15, MYH7B, MYL6B, MYLK2, MYO15B, MZT2A, MZT2B, NAA38, NAALADL1, NACAD, NACC1, NAGPA, NAGS, NAPRT, NAT14, NCAPH, NCAPH2, NCDN, NCKAP5L, NCKIPSD, NCLN, NCOR2, NDC80, NDOR1, NDUFA11, NDUFA13, NDUFA3, NDUFA7, NDUFB10, NDUFB7, NDUFS7, NDUFS8, NDUFV1, NECAB3, NEIL3, NEK2, NEK8, NELFB, NEURL1, NEURL2, NEURL4, NFIC, NFIX, NFKBID, NGFR, NHERF2, NINJ1, NLE1, NLRC5, NME3, NME4, NME8, NMRAL1, NOC4L, NODAL, NOTCH4, NOXO1, NPDC1, NPM3, NPPA, NPRL3, NR1H2, NR2F1, NRGN, NSUN5, NT5C, NT5DC2, NTHL1, NTMT1, NUBP2, NUCB1, NUDT1, NUDT14, NUDT22, NUF2, NUP210, NUSAP1, NUTM1, NUTM2B, NUTM2G, NXPH4, NYAP1, OAZ1, OBSCN, OBSL1, OGFR, OIP5, OMD, OPLAH, OPN1SW, ORAI1, ORC1, OSBPL7, OSGIN1, OSR1, OST4, P2RX6, P2RY11, P2RY6, P3H3, P3H4, PABPC1L, PACSIN3, PADI3, PAFAH1B3, PAK3, PALD1, PARP10, PAXX, PBK, PC, PCDH20, PCED1A, PCGF2, PCK2, PCLAF, PCNX3, PCOLCE, PCSK9, PCYT1B, PCYT2, PDE2A, PDE4A, PDIA4, PDLIM2, PDLIM7, PDXP, PEAK3, PEAR1, PEMT, PER1, PEX11G, PEX16, PFAS, PFKL, PGAM5, PGAP6, PGGHG, PHF19, PHPT1, PIDD1, PIERCE1, PIEZO1, PIF1, PIGQ, PIH1D1, PIMREG, PIN1, PIP5K1C, PITPNM1, PKD1, PKMYT1, PKN1, PKN3, PKP3, PLAC1, PLAT, PLBD2, PLCB2, PLCH1, PLEC, PLEKHB1, PLEKHF1, PLEKHG4, PLIN4, PLK1, PLLP, PLOD3, PLTP, PLXDC1, PLXND1, PNKD, PNKP, PNPLA6, POC1A, POLD1, POLD2, POLR2E, POLR2F, POLR2I, POLR2J, POLR2L, POLR3H, POLR3K, POLRMT, POMGNT2, POP7, PPDPF, PPP1R12C, PPP1R14B, PPP1R16A, PPP1R37, PRADC1, PRC1, PRDX2, PRG2, PRKAR1B, PRKRIP1, PRMT1, PRMT2IP, PROB1, PROCA1, PRR11, PRR12, PRR22, PRR5, PRRT2, PRSS21, PRSS53, PRXL2B, PSD, PSKH1, PSMB10, PSMB9, PSRC1, PSTPIP1, PTGES2, PTMA, PTOV1, PTPN23, PTPRCAP, PTRH1, PUF60, PUS1, PUSL1, PYCARD, PYCR1, PYCR3, PYGM, PYROXD2, QPCTL, QSOX2, QTGAL, QTRT1, RAB11B, RAB17, RAB1B, RAB20, RAB26, RAB34, RAB36, RAB40C, RABAC1, RABEP2, RAC3, RAD23A, RAD54L, RAD9A, RAI1, RANBP1, RAPGEF3, RAPSN, RARA, RASIP1, RASSF4, RASSF7, RAVER1, RBCK1, RBM24, RBM38, RBM42, RCN3, RCOR2, RDM1, REC8, RECQL4, REEP2, RELL2, RELT, REX1BD, REXO1, RFNG, RFX1, RFXANK, RGS14, RGS16, RGS3, RHBDD3, RHBDL1, RHOT2, RHPN1, RILPL1, RILPL2, RIN1, RIN3, RINL, RIPOR1, RNASEH2A, RNF126, RNF166, RNF207, RNF26, RNFT2, RNPEPL1, ROBO3, ROBO4, ROGDI, ROMO1, RPA3, RPA4, RPH3AL, RPL18A, RPL22L1, RPL28, RPL35, RPL36, RPL39L, RPLP1, RPLP2, RPP25, RPP25L, RPS15, RPS17, RPS19BP1, RPS2, RPS28, RPS5, RPS6KA1, RPS6KB2, RPS6KL1, RPS9, RPUSD1, RRAS, RRM2, RRP12, RRP7A, RRP9, RTEL1, RUMY2, RUNDC3A, RUSF1, RUVBL2, RXFP4, SAC3D1, SACK1D, SAP25, SAPCD2, SARS2, SART1, SBF1, SBNO2, SCAF1, SCAND1, SCARA3, SCARB1, SCARF2, SCN2A, SCRIB, SCYL1, SDF2L1, SDF4, SDHAF1, SDSL, SECTM1, SELENOO, SEMA3B, SEMA3G, SEMA4C, SERHL2, SERINC2, SERP2, SERPINF2, SETD1A, SF3A2, SF3B5, SFXN2, SGIP1, SGO1, SGSH, SGTA, SH3BP1, SH3GL1, SH3TC1, SHANK3, SHARPIN, SHISA4, SHKBP1, SHMT2, SHROOM1, SIGIRR, SIPA1, SIRPB1, SIRT6, SIVA1, SKA1, SKA3, SLC11A1, SLC12A7, SLC12A9, SLC15A3, SLC16A3, SLC17A9, SLC19A1, SLC19A3, SLC22A17, SLC25A1, SLC25A10, SLC25A19, SLC25A22, SLC25A35, SLC25A39, SLC25A53, SLC26A1, SLC27A5, SLC29A2, SLC2A4, SLC2A4RG, SLC2A6, SLC2A8, SLC33A2, SLC39A13, SLC39A4, SLC39A5, SLC43A1, SLC43A2, SLC43A3, SLC47A1, SLC49A3, SLC4A2, SLC4A3, SLC4A9, SLC52A2, SLC68A1, SLC75A1, SLC7A2, SLC7A4, SLC7A5, SLC9A3, SLC9A5, SLFN11, SLFNL1, SLX9, SMCO4, SMIM10L2B, SMIM29, SMTN, SMYD5, SNAI3, SNAPC2, SNAPC4, SNCG, SNRNP25, SNTA1, SNX22, SNX8, SORBS3, SPAG5, SPATA20, SPATA21, SPATA2L, SPC24, SPC25, SPDEF, SPEG, SPHK2, SPINDOC, SPNS2, SPOUT1, SPPL2B, SPSB2, SPSB3, SREBF1, SRM, SRPK3, SSBP4, SSNA1, ST6GALNAC4, STAC, STAMBPL1, STC2, STKLD1, STMN3, STOML1, STUB1, STX10, STX1A, STXBP5L, SULT1A1, SUSD2, SUV39H1, SV2A, SYDE1, SYMPK, SYNE4, SYNGAP1, SYT11, SYT12, SYT8, SYTL1, TACC3, TAF1C, TAPBPL, TARBP2, TAS1R3, TBL3, TCEA2, TCEAL7, TCF7L1, TCIRG1, TCOF1, TEAD4, TEDC1, TEDC2, TEKTIP1, TELO2, TEX13B, TFAP4, TFF3, TFPT, TGIF2, TGM2, THAP3, THAP4, THAP7, THBS2, THEM6, THOP1, THY1, TICRR, TIGD5, TIMM10, TIMM13, TINAGL1, TIPE1, TK1, TKT, TLR4, TMED1, TMEM129, TMEM132A, TMEM160, TMEM161A, TMEM198, TMEM200B, TMEM201, TMEM222, TMEM255B, TMEM39B, TMEM54, TMEM86B, TMEM88, TMEM94, TMEM97, TMPRSS6, TMSB10, TNK2, TNNI2, TNRC18, TNS2, TOMM40, TONSL, TOP2A, TP53I13, TPX2, TRABD, TRABD2A, TRAF2, TRAF4, TRAF7, TRAIP, TRAP1, TRAPPC5, TRAPPC6A, TREH, TREM2, TREX1, TRIB3, TRIM46, TRIM47, TRIP13, TRMT1, TRMT2A, TRMT61A, TRO, TROAP, TRPM6, TRPV2, TSC22D4, TSLIG3C, TSNARE1, TSPAN4, TSPO, TSPOAP1, TSR3, TSSC4, TSSK1B, TTK, TTLL12, TTYH1, TUFM, TVP23A, TWF2, TWIST2, TXNDC5, TYK2, UBA7, UBALD1, UBE2C, UBE2S, UBTD1, UBXN11, UCHL1, UCKL1, UCN2, UGT1A3, UGT8, UNC13D, UNC93B1, UQCC3, UQCR10, VARS2, VGF, VNN1, VPS28, VPS51, VSTM2L, VWA1, WDR17, WDR18, WDR24, WDR38, WDR4, WDR62, WDR74, WDR81, WDR83, WDR83OS, WDR90, WDR97, WFDC2, WFS1, WIPF3, WIZ, XAB2, XRCC3, XYLB, XYLT2, YDJC, YIPF2, ZACN, ZBTB12, ZBTB17, ZBTB45, ZBTB48, ZC3H3, ZDHHC11, ZDHHC12, ZDHHC24, ZDHHC8, ZFPL1, ZFPM1, ZGLP1, ZGPAT, ZMYND19, ZNF114, ZNF205, ZNF213, ZNF239, ZNF280B, ZNF358, ZNF385A, ZNF414, ZNF444, ZNF488, ZNF492, ZNF496, ZNF511, ZNF512B, ZNF593, ZNF598, ZNF653, ZNF76, ZNF771, ZNHIT2, ZNRD2, ZWINT, ZYG11A

Column: 7f67d3c21f11f4a286c4f73c.xlsx-upregulated_genes-647_genes_are_up-regulated_by_IFNb_adjusted_p-value_0_05_log2FoldChange_1_and_normalized_number_5; ccb0fab282708b596561a2f0.xlsx-upregulated_genes-647_genes_are_up-regulated_by_IFNb_adjusted_p-value_0_05_log2FoldChange_1_and_normalized_number_5; e53838f794689a761e804083.xlsx-upregulated_genes-647_genes_are_up-regulated_by_IFNb_adjusted_p-value_0_05_log2FoldChange_1_and_normalized_number_5; b1ba84e30bc6ca807fdf0775.xlsx-upregulated_genes-647_genes_are_up-regulated_by_IFNb_adjusted_p-value_0_05_log2FoldChange_1_and_normalized_number_5
Caption: with growth hormone (GH), Interleukin 6 (IL6) and IL7, followed by RNA-seq transcriptome analyses (**Supplementary Tables 2**)  Supplementary Table 2. List of all genes with normalized read counts in each replicate at Control and IFNa treated SAEC, log2 (fold change), p-value and adjusted p-value as well as upregulated gene list and GSEA analysis
Genes (573): ABCD1, ABCD2, ACE2, ACKR4, ACSL5, ACSS1, ADAM28, ADAMTS14, ADAMTSL3, ADAR, ADCY4, ADPRS, AGBL2, AIM2, AKAP7, ANGPT1, ANGPTL6, ANKFY1, ANKIB1, ANKRD45, ANO5, ANXA10, APOBEC3D, APOBEC3F, APOBEC3G, APOL1, APOL2, APOL3, APOL4, APOL6, ARHGAP20, ARID5A, ARL14, ARRDC3, ART3, ASCL2, ASPRV1, ATF3, ATP10A, AZI2, AZIN2, B2M, B3GNT7, BAG1, BATF2, BBC3, BCL2A1, BCL2L13, BCL2L14, BLZF1, BMX, BRCA2, BST2, BTC, BTN3A1, BTN3A2, BTN3A3, C17orf67, C1R, C1S, C2orf66, C3, C3AR1, C4orf33, C6orf62, C9, CACNG8, CADM1, CADPS2, CALHM5, CALHM6, CAPN3, CARD16, CASP1, CASP10, CASP4, CASP7, CAVIN2, CBR3, CBX4, CCDC181, CCDC200, CCDC24, CCL20, CCL22, CCNA1, CCND3, CD274, CD68, CDKL5, CDSN, CEACAM1, CETP, CFB, CFH, CFI, CFLAR, CFTR, CHGA, CHL1, CHODL, CHRNA1, CHRNA2, CHRNB2, CHSY3, CIB2, CIMAP1B, CKAP2, CLDN14, CLDN23, CLEC2B, CLEC7A, CLIC5, CLTRN, CMPK2, CMTR1, CNP, COL8A1, COXFA4L3, CPEB3, CSF1, CSF3, CSRNP1, CTNNA3, CTRL, CTSO, CTSS, CX3CL1, CXCL10, CXCL11, CXCL13, CXCL16, CXCL17, CXCL8, CXCL9, CYP2J2, DAPP1, DBF4B, DDIT4, DEFB1, DGKG, DHX58, DKK2, DNAJA1, DNER, DNPEP, DTX3L, DUOX2, DUOXA2, DUSP2, EDARADD, EGR1, EHD4, EID3, EIF2AK2, EPHA7, EPHX4, ERAP1, ERAP2, ERG, ETS2, ETV7, FAM81B, FAP, FBXO32, FBXO39, FBXO6, FGD2, FHL3, FLT3LG, FMR1, FNDC11, FOSB, FOXN2, FSIP1, FYB1, GAB3, GALM, GARIN1A, GBP1, GBP2, GBP3, GBP4, GBP5, GCA, GCH1, GDPGP1, GIMAP2, GJA4, GJD3, GMPR, GNAT1, GNB4, GP6, GPR143, GPT2, GRIP2, GSAP, GSDMD, GTPBP1, GTPBP2, H2AC12, H2BC11, H2BC17, H2BC18, H2BC21, H2BC26, H2BC3, HAPLN3, HCAR2, HCAR3, HDAC9, HDX, HELB, HEPH, HERC5, HERC6, HES4, HEXD, HFE, HIRA, HLA-A, HLA-B, HLA-C, HLA-DPA1, HLA-E, HLA-F, HLA-G, HNF4G, HS3ST1, HSD11B1, HSD3B7, HSH2D, HSPA1A, IDO1, IFI16, IFI27, IFI30, IFI35, IFI44L, IFI6, IFIT1, IFIT1B, IFIT2, IFIT3, IFIT5, IFITM1, IFITM2, IFITM3, IGSF10, IL12A, IL15, IL15RA, IL16, IL1R2, IL1RN, IL22RA1, IL23A, IL32, IL6, IL7, IRAK3, IRF1, IRF2, IRF7, ISG15, ISG20, ITIH4, JADE2, JAK2, JDP2, KBTBD8, KCND1, KCNS1, KCNS3, KCNT2, KIAA0040, KLKB1, KRT75, L2HGDH, L3MBTL4, LAMA1, LAMP3, LAP3, LGALS3BP, LGALS9, LGMN, LIF, LIX1, LMO2, LOC728743, LRCH2, LRP2, LY6E, LYN, LYSMD2, MAN1A1, MAP2, MAPK8IP2, MASTL, MCUB, MDGA1, MDK, MEF2C, MIA2, MILR1, MLKL, MMP13, MOV10, MPP2, MT2A, MUC1, MUC15, MUC4, MUSTN1, MYCBP2, MYD88, N4BP1, NAPA, NBN, NCAPH2, NCOA7, NFASC, NFE2L3, NKD1, NKX3-1, NLRC5, NME8, NMI, NOD2, NR1D1, NR4A1, NR4A2, NRK, NT5C3A, NT5E, NUB1, NUDCD1, NUPR1, OAS1, OAS3, OASL, ODAD4, OGFR, OPTN, OR52N4, OTOGL, OVOL1, PABIR3, PARP10, PARP12, PARP3, PARP4, PARP8, PARP9, PATL1, PATL2, PCDH17, PCDH18, PCGF5, PDCD1LG2, PDE4A, PDGFRL, PDZD2, PDZK1IP1, PGAP1, PGGHG, PGR, PHACTR4, PHF11, PI4K2B, PKIB, PLAAT2, PLAAT4, PLAC8, PLAUR, PLCH1, PLEKHA4, PLEKHA7, PLEKHF1, PLEKHG7, PLEKHH1, PLSCR1, PLSCR2, PLSCR4, PMAIP1, PML, PNPT1, POMGNT2, POU3F1, PPM1J, PPM1K, PRICKLE4, PRKCE, PRKD2, PRR15, PRRT2, PSMB10, PSMB8, PSMB9, PSME1, PSME2, PTK2B, PTN, PTPRR, PYGM, RAB19, RAB20, RABGAP1L, RASGRP3, RBCK1, RBM11, RBM43, RBMS2, REC8, RET, RIGI, RIMS2, RIPK2, RNASE1, RNF114, RNF122, RNF133, RNF144A, RNF148, RNF152, RNF175, RNF19B, RNF213, RSAD2, RTKN2, RTP4, RUBCN, RUMY2, RXFP4, SAA1, SAA2, SAMHD1, SAT1, SCIN, SCLT1, SCN2A, SECTM1, SELL, SEMA3D, SEMA7A, SEPTIN4, SERPINB9, SERPING1, SH3KBP1, SHFL, SHISA5, SIDT1, SIRPB2, SKIDA1, SLC13A5, SLC15A3, SLC16A12, SLC16A4, SLC1A1, SLC1A3, SLC25A28, SLC25A30, SLC2A12, SLC6A13, SLC6A9, SLC8A1, SLC9C2, SLCO5A1, SLFN12, SLFN5, SMCHD1, SMIM14, SMTNL1, SOBP, SOCS1, SOCS3, SOX5, SP110, SP140L, SPATA13, SPATS2L, SPMIP4, SPTBN5, ST8SIA4, STAC, STARD4, STARD5, STAT1, STC2, STIMATE, STUM, SYNE1, SYNPO2, SYT15, TAGAP, TAP1, TAP2, TAPBPL, TDRD7, TEK, TENT5A, TENT5C, TEX9, TGIF2, THEMIS2, THRA, THSD1, TICAM1, TLDC2, TLR2, TLR3, TLR4, TMEM106A, TMEM140, TMEM171, TMEM229B, TMEM62, TNFRSF14, TNFSF10, TNFSF13, TNFSF13B, TNFSF15, TRADD, TREM1, TREX1, TRIB1, TRIM14, TRIM21, TRIM22, TRIM25, TRIM26, TRIM34, TRIM38, TRIM5, TRIM56, TRIM69, TSLP, TSPAN33, TTC38, TTLL11, TXNIP, TYMP, UBA7, UBE2L6, UBQLNL, UGT2B7, UGT8, UNC45B, UNC93B1, USP18, USP28, VEGFC, VSIG10L, WARS1, XAF1, XDH, XRN1, ZBP1, ZBTB42, ZC3H12C, ZC3HAV1, ZCCHC2, ZFPM2, ZFYVE26, ZMYND15, ZNF107, ZNF385B, ZNF385D, ZNF467, ZNF618, ZNFX1, ZPLD1

Column: 5409613a83a73c2af3caa576.xlsx-upregulated_genes-1432_genes_are_up-regulated_by_IL6_adjusted_p-value_0_05_log2FoldChange_1_and_normalized_number_5; 960c397c70b5259a483866f5.xlsx-upregulated_genes-1432_genes_are_up-regulated_by_IL6_adjusted_p-value_0_05_log2FoldChange_1_and_normalized_number_5; 5052c838f9c5fb4b7d444ebf.xlsx-upregulated_genes-1432_genes_are_up-regulated_by_IL6_adjusted_p-value_0_05_log2FoldChange_1_and_normalized_number_5; c1d316a9115a2978543e13af.xlsx-upregulated_genes-1432_genes_are_up-regulated_by_IL6_adjusted_p-value_0_05_log2FoldChange_1_and_normalized_number_5
Caption: immune responses, like IFNg/a response, TNFa signaling, inflammatory response, IL-JAK/STAT signaling, among others (Fig. **5**)  Supplementary Table 5. List of all genes with normalized read counts in each replicate at Control and IFNl3 treated SAEC, log2 (fold change), p-value and adjusted p-value as well as upregulated gene list and GSEA analysis
Genes (1313): A2ML1, A4GALT, ABCA1, ABCA2, ABCA3, ABHD17A, ABLIM1, ABLIM2, ABLIM3, ABTB3, ACADS, ACADVL, ACAP3, ACKR2, ACOT11, ACP3, ACP5, ACTBL2, ADAMTS14, ADAMTSL3, ADAMTSL4, ADAP1, ADAP2, ADCY2, ADGRE2, ADGRL1, ADH7, ADIRF, ADM, ADSS1, AHDC1, AIP, AKR1B10, AKR1B15, AKR1C2, ALDH1A1, ALDH3B2, ALOX12B, ALOX15B, ALS2CL, AMDHD2, AMOTL2, ANGPTL4, ANKRD13D, ANKRD29, ANKRD34A, ANKRD35, ANKRD9, ANO9, ANXA1, ANXA9, AP5Z1, APBA1, APBA2, APOE, APOL1, APOL4, AQP3, AQP5, ARHGAP21, ARHGAP23, ARHGAP27, ARHGAP30, ARHGAP32, ARHGEF1, ARHGEF10L, ARHGEF18, ARHGEF37, ARHGEF4, ARHGEF5, ARID3A, ARID5A, ARID5B, ARL4D, ARNT2, ARPC1A, ASPSCR1, ASS1, ASTN2, ATF3, ATG101, ATG2A, ATG4D, ATG9B, ATOSB, ATP10B, ATP12A, ATP13A4, ATP6V0D2, ATXN1, AVPI1, AXIN1, B3GNT8, B4GALNT3, B4GALNT4, BAALC, BARX2, BBC3, BBLN, BBOX1, BCAM, BCAS1, BCKDHA, BCL2L1, BCL3, BCL6, BCL7A, BCR, BHLHE40, BICD2, BICDL2, BLNK, BLVRB, BMF, BMP2, BMP6, BNIPL, BOK, BPGM, BRSK2, BSPRY, BTBD16, BTG1, BTG2, C1orf159, C1orf226, C1orf74, C22orf23, C2CD4A, C2orf72, C5AR2, C6orf132, CA9, CACFD1, CACTIN, CADM4, CALB1, CALCRL, CALML5, CALML6, CAMK1D, CAMSAP1, CAMSAP3, CAPG, CAPN10, CAPN12, CAPN14, CAPN5, CAPNS2, CARD19, CARHSP1, CASZ1, CBLC, CCDC12, CCDC124, CCDC159, CCDC85B, CCDC9, CCDC92, CD164L2, CD177, CD36, CD86, CDA, CDC34, CDC42EP1, CDC42EP4, CDK18, CDK5R1, CDKN1A, CDKN2B, CDKN2D, CDYL2, CEACAM5, CEACAM6, CEACAM7, CEBPA, CEBPB, CELSR2, CEMIP, CENPB, CEP170B, CERS3, CERS4, CES2, CHCHD5, CHI3L1, CHL1, CHMP1A, CHMP1B, CHP2, CHRNA9, CHRNE, CIC, CILP, CIMIP2A, CITED4, CKB, CLCA1, CLCA4, CLDN16, CLDN4, CLDN7, CLEC18B, CLEC7A, CLIC3, CLTB, CMIP, CMKLR2, CNFN, CNKSR1, CNOT12, COBL, COL14A1, COL3A1, COL5A3, COLEC10, COMTD1, CORO1B, COXFA4L2, CPA6, CPAMD8, CPE, CPNE7, CPTP, CRABP2, CRAT, CRB3, CRCT1, CREG2, CRIP2, CRISP3, CRLF1, CRNN, CRYAB, CRYBG2, CRYL1, CSF2, CSNK1E, CSNK1G2, CSRNP1, CSTA, CSTB, CTDSP1, CTSD, CWH43, CXCL14, CXCL17, CXCR1, CYB5R2, CYP24A1, CYP2C18, CYP2C19, CYP2C8, CYP2C9, CYP2D7, CYP4B1, CYSRT1, CYTH4, D2HGDH, DAB2IP, DACT1, DAPK2, DAPK3, DAPL1, DBNDD1, DBNL, DDAH2, DEAF1, DEFB1, DENND1C, DEPP1, DEPTOR, DGCR6, DGCR6L, DGKQ, DHRS1, DHRS9, DIP2B, DLX5, DMTN, DNAJB1, DNAJB2, DNAJB5, DNAJC5, DNAL4, DOHH, DOK4, DPP7, DPYD, DRAP1, DSC1, DSC2, DSG1, DSG3, DSG4, DSP, DTHD1, DUOX2, DUOXA1, DUOXA2, DUSP1, DUSP10, DUSP16, DUSP2, DUSP5, DUSP8, DVL1, DYNLT3, DYRK1B, EDN1, EDN2, EEIG1, EFNA1, EFNA3, EGLN3, EGR1, EGR2, EGR3, EHBP1L1, EIF4EBP1, ELF3, ELF5, ELFN2, ELL, ELMO3, ELOB, EME2, EML2, ENKUR, ENO2, ENTPD2, EPHA4, EPHB3, EPHB6, EPHX3, EPN1, EPPK1, EPS8L1, EPS8L2, ERG, ERP27, ESPN, ESR1, ETFB, ETS2, ETV3, EVI5L, EVPL, EXD3, F13A1, F5, FAAH2, FAAP100, FAM110C, FAM131A, FAM131C, FAM151A, FAM171A2, FAM20C, FAM219A, FAM25A, FAM3D, FAM43A, FAM53B, FAM89B, FANK1, FBLIM1, FBLN2, FBXL19, FBXW5, FERMT1, FGD3, FGF11, FGFR3, FGFRL1, FHIP2B, FKBP8, FLG, FLNB, FLT1, FNDC10, FOLR3, FOS, FOSB, FOSL1, FOSL2, FOXD1, FOXF2, FOXN1, FOXO1, FOXO4, FOXP4, FOXQ1, FRMD8, FRMPD4, FSCN1, FSTL3, FURIN, FUT2, FUT6, FXYD3, FZR1, GAA, GAB2, GADD45B, GAREM1, GAS7, GBP2, GBP4, GCNT3, GDPD3, GDPGP1, GFOD1, GGT6, GIPC1, GIPR, GJB3, GLI2, GLI4, GLTP, GLYATL1, GNA15, GOLGA6L10, GOLGA7B, GPBAR1, GPC3, GPC6, GPNMB, GPR153, GPR157, GPR15LG, GPR37, GPR68, GPRIN1, GPSM1, GRAMD4, GRB10, GRB7, GRHL1, GRHL3, GRID1, GRIK2, GRIN3B, GRK2, GRN, GSDMA, GSDMC, GSN, GSTP1, GTF2IRD1, GUCY1A1, GUK1, H1-10, HAGH, HBEGF, HCAR2, HCAR3, HCN2, HDAC7, HELZ2, HES1, HES2, HES5, HFM1, HLA-DRA, HOMER2, HOPX, HPGD, HPS6, HR, HRAS, HS1BP3, HS6ST1, HSD11B1L, HSD17B2, HSD3B7, HSF4, HSPA2, HSPA6, HSPB1, HSPB8, HTR1D, ID1, ID2, ID3, ID4, IDH2, IDUA, IER2, IER3, IER5, IER5L, IFFO2, IFI27, IFI35, IFITM10, IGFBP5, IGFN1, IGSF11, IGSF8, IGSF9, IKBKG, IKZF2, IL1RN, IL20, IL20RB, IL23R, IL24, IL36G, IL36RN, ILDR1, INAFM1, INAVA, INTS1, IQANK1, IRAG1, IRF2BP1, IRF5, IRF6, IRF7, IRX1, ISG20, ISM2, ITGB7, ITPKC, IVL, JARID2, JUN, JUNB, JUND, JUP, KALRN, KANK4, KCNC4, KCND3, KCNK3, KCP, KCTD11, KDM4B, KDM6B, KDM7A, KIAA0513, KIF12, KIF1C, KIF26B, KIFC2, KIFC3, KLC3, KLF10, KLF11, KLF13, KLF16, KLF2, KLF4, KLF6, KLF9, KLHDC8B, KLHL24, KLHL6, KLK10, KLK11, KLK12, KLK13, KLK6, KLK7, KLK8, KPNA7, KRABD3, KRT13, KRT14, KRT16, KRT17, KRT23, KRT4, KRT6A, KRT6B, KRT6C, KRT78, KRT9, KRTDAP, KSR1, LAD1, LAMTOR2, LBH, LCE3D, LCE3E, LCN2, LEMD1, LGALS7B, LGALS9B, LGALS9C, LGI3, LIMK1, LIPH, LLGL1, LLGL2, LMF1, LMNA, LMNTD2, LPIN3, LRAT, LRATD1, LRFN4, LRRC4, LRRC75B, LRRC8A, LTB4R, LTB4R2, LTBP1, LTBP4, LURAP1L, LY6D, LYNX1, LYPD3, LYPD5, LZTS2, LZTS3, MAB21L3, MAB21L4, MAF, MAFB, MAFF, MAFK, MAL, MAML3, MAOB, MAP2K2, MAP3K10, MAP3K11, MAP3K6, MAP3K8, MAP4K4, MAP7D1, MAPK11, MAPK15, MAPK3, MAPK4, MAPK8IP2, MAPK8IP3, MARCHF10, MARCKSL1, MC1R, MCRIP1, MDFI, MDGA1, MED15, MED16, MEDAG, MEF2D, METRN, METRNL, MEX3B, MFAP2, MIB2, MICALL1, MIDN, MINDY1, MINK1, MISP, MKNK2, MLIP, MLPH, MMP1, MMP10, MMP15, MMP24OS, MMP28, MMP3, MN1, MNMIP1, MNT, MOB2, MPP7, MRC2, MRTFA, MSC, MSLN, MSMB, MT1G, MT1X, MTSS1, MUC1, MUC15, MUC16, MUC20, MUC21, MUC4, MUCL1, MVD, MVP, MXD1, MXD3, MXD4, MYC, MYCL, MYH14, MYL9, MYO18A, MYO1E, MYO5B, MYO9B, MYOM3, NAB2, NACC1, NADSYN1, NAPRT, NATD1, NBEAL2, NCALD, NCCRP1, NCKAP5L, NDRG1, NDRG2, NDUFA11, NDUFA13, NDUFA3, NDUFB7, NDUFS8, NEBL, NECTIN1, NECTIN4, NELFB, NEURL1B, NFASC, NFATC1, NFIL3, NFKBIA, NGEF, NGF, NIBAN2, NIPAL4, NLRX1, NOCT, NOD2, NOTCH3, NOXA1, NPAS2, NPAS3, NPR3, NR1D1, NR1H2, NR2F6, NR4A1, NR4A2, NR4A3, NRARP, NRIP1, NSG1, NUDT14, NUDT8, NUMBL, NUPR1, NWD2, NXPH4, OASL, OLFML2A, OPLAH, OSBP2, OSBPL5, OSR1, OST4, OTUD1, OVOL1, PACS2, PACSIN3, PADI1, PAK4, PAK6, PALMD, PAPPA, PAPPA2, PAQR5, PARD6G, PARP10, PCDH1, PCDHA4, PCDHB10, PCDHB11, PCDHB12, PCDHB13, PCDHB14, PCDHB15, PCDHB16, PCDHB2, PCDHB3, PCDHB4, PCDHB5, PCDHB6, PCDHB7, PCDHB8, PCDHB9, PCDHGA1, PCDHGA10, PCDHGA2, PCDHGA3, PCDHGA4, PCDHGA5, PCDHGA6, PCDHGA7, PCDHGB1, PCDHGB3, PCDHGB6, PCDHGB7, PCDHGC3, PCDHGC5, PCP4L1, PDE9A, PDGFB, PDLIM7, PDZK1IP1, PDZRN3, PER1, PERM1, PEX11G, PFKFB3, PFKL, PGAP6, PGBD5, PGCKA1, PGF, PGGHG, PGLYRP3, PGLYRP4, PHGDH, PHLDA2, PHLDA3, PHLDB3, PI3, PIERCE1, PIK3AP1, PIK3CD, PIM1, PIM3, PINK1, PIP5K1B, PIP5K1C, PITPNC1, PITPNM1, PITPNM3, PITX1, PKP1, PKP3, PLA2G4E, PLA2G4F, PLAAT2, PLAC8, PLCB3, PLCD1, PLCD3, PLCXD2, PLD1, PLD2, PLD3, PLEC, PLEKHA7, PLEKHG1, PLEKHG3, PLEKHG5, PLEKHH3, PLEKHM1, PLEKHM2, PLEKHN1, PLIN3, PLIN4, PLK3, PLXNB3, PMVK, PNLIPRP3, PNP, PNRC1, POLD4, POLR2J, POLR2J3, POU3F1, PPARD, PPARG, PPBP, PPDPF, PPFIA3, PPFIA4, PPL, PPP1R14B, PPP1R14C, PPP1R15A, PPP1R16A, PPP1R37, PPP1R3B, PPP1R3C, PPP1R3F, PPP1R9B, PPP2R2C, PPP2R5B, PRDM1, PRDX5, PRELID1, PRICKLE2, PRKCZ, PRMT2IP, PROC, PRODH, PROM2, PROS1, PRR5, PRR5L, PRRX2, PRSS1, PRSS22, PRSS3, PRX, PSCA, PSD, PSD4, PSG2, PSG4, PSG7, PSKH1, PSTPIP1, PTGES, PTK2B, PTK6, PTPRR, PXDC1, PYCARD, PYGB, R3HDM4, RAB11FIP1, RAB11FIP5, RAB24, RAB25, RAB27B, RAB31, RAB3D, RAB40C, RAB44, RAB9B, RABEP2, RABGGTA, RAET1E, RAET1L, RAI1, RALGDS, RAP1GAP, RAP1GAP2, RAP2B, RAPGEFL1, RAPSN, RARG, RASA4, RASAL1, RASD1, RASEF, RASSF10, RASSF2, RASSF5, RASSF7, RBBP8NL, RBP1, RCAN1, RDH12, REEP6, RGCC, RGS12, RGS2, RGS3, RHBDL1, RHCG, RHOB, RHOC, RHOV, RIMS3, RNASEK, RND1, RNF122, RNF126, RNF144B, RNF187, RNF19B, RNF222, RNH1, RNPEPL1, ROGDI, ROS1, RPL36, RPS6KA4, RPTN, RPUSD1, RRAD, RRAGC, RRAGD, RRAS, RTN4RL1, RXRA, S100A12, S100A14, S100A16, S100A4, S100A6, S100A7, S100A8, S100A9, S100P, SACK1A, SACK1B, SACK1C, SACK1E, SACK1G, SACK1H, SAMD1, SAMD10, SBF1, SBNO2, SBSN, SCART1, SCEL, SCNN1B, SCRIB, SCYL1, SDR9C7, SELENBP1, SELENOM, SELENOW, SEPTIN9, SERPINA3, SERPINB1, SERPINB11, SERPINB12, SERPINB13, SERPINB2, SERPINB3, SERPINB4, SERPINB5, SERPINB9, SERTAD1, SESN3, SEZ6L2, SFN, SFTPD, SGK1, SGSM2, SH2D2A, SH3BGRL3, SH3BP2, SH3BP5L, SH3GL1, SH3GLB2, SH3PXD2B, SH3TC1, SHANK3, SHARPIN, SHC1, SHF, SHISAL1, SHROOM4, SIAH1, SIAH2, SIGLEC16, SIK1, SIPA1, SIPA1L2, SIRT6, SIVA1, SLC10A6, SLC11A1, SLC13A5, SLC1A2, SLC22A13, SLC22A17, SLC22A23, SLC25A25, SLC25A34, SLC25A45, SLC26A9, SLC28A3, SLC29A4, SLC2A1, SLC2A4RG, SLC34A2, SLC39A2, SLC39A4, SLC5A1, SLC5A10, SLC66A2, SLC6A14, SLC9A3, SLCO2A1, SLIT1, SLPI, SLURP1, SMAD6, SMAD7, SMIM29, SMIM3, SMOX, SNN, SNPH, SNTA1, SNX33, SOCS1, SOCS3, SORCS2, SOWAHB, SOWAHC, SOX15, SOX4, SOX9, SPATA2L, SPHK1, SPINK1, SPINK5, SPINK6, SPINK7, SPOCD1, SPON2, SPRR1A, SPRR1B, SPRR2A, SPRR2D, SPRR2E, SPRR3, SPRR4, SPRY2, SPTBN2, SPTSSB, SRC, SRRM3, SSH3, SSNA1, STAP2, STARD10, STC1, STEAP4, STK17B, STK32C, STK40, STX11, SULT2B1, SYNGR1, SYT17, SYT7, SYTL5, TACC2, TAGLN, TBC1D10A, TBC1D16, TBC1D2, TBKBP1, TBL1X, TBX3, TCAF2, TCEA3, TCHH, TCIM, TCN1, TECPR1, TEKTIP1, TENT5A, TENT5B, TFAP2C, TGIF1, TGM1, TGM3, TGM5, THBD, THOC6, THRA, THRB, TIAM1, TICAM1, TIGD5, TINCR, TINF2, TIPE3, TLCD2, TLE3, TLN2, TMC1, TMC4, TMC6, TMCC2, TMEM132B, TMEM134, TMEM184A, TMEM225B, TMEM250, TMEM45B, TMEM54, TMEM63C, TMEM74B, TMEM79, TMEM86A, TMEM86B, TMEM88, TMEM8B, TMEM95, TMPRSS11A, TMPRSS11B, TMPRSS11D, TMPRSS11E, TMPRSS11F, TMPRSS13, TMPRSS2, TMPRSS4, TMTC1, TNFAIP1, TNFAIP2, TNFAIP8, TNFRSF25, TNFSF8, TNK2, TNNT1, TNNT2, TNS4, TOLLIP, TOM1, TP53I11, TP53INP2, TPRN, TRADD, TRAF3IP3, TRAPPC5, TRAPPC6A, TREM1, TRIB1, TRIM29, TRIM69, TRPM4, TSC22D2, TSC22D3, TSHZ3, TSLP, TSNARE1, TTC39A, TTC7A, TTC9, TUBA4A, TUBA4B, TUBA8, TUBB2A, TUBB2B, TUBB3, TUFT1, TYMP, UBALD1, UBALD2, UBE2QL1, UBXN6, ULK1, UNC45B, UNC5B, UPK1B, UPP1, USF2, USP43, VPS18, VPS28, VPS37D, VPS9D1, VSIG10L, VSNL1, VWA1, VWA7, VWF, WDR13, WDR81, WDR97, WDTC1, WFDC5, WHRN, WIPI2, WNT5B, WTIP, YPEL2, YPEL3, YPEL5, ZBED2, ZBTB17, ZBTB22, ZBTB42, ZBTB7B, ZBTB7C, ZC3H12A, ZC3H3, ZC3H6, ZCCHC24, ZER1, ZFP36, ZFPM1, ZFYVE1, ZFYVE28, ZGPAT, ZMIZ2, ZNF185, ZNF316, ZNF365, ZNF414, ZNF444, ZNF467, ZNF512B, ZNF513, ZNF579, ZNF628, ZNF653, ZNF703, ZNF71, ZNF710, ZNF750, ZNF775, ZNF784, ZNF787, ZSWIM4, ZSWIM8, ZYX
